Gene lists read by software from the paper's tables and supplementary files (Rummagene). Names were converted to human gene symbols, whatever the organism studied; row order is not kept.

Genes (17): RPS13, RPS5, RPS24, RPS26, RPS21, RPS25, RPS28, RPS18, RPS16, RPS20, RPS27, RPS29, RPS23, RPS17, RPS19, RPS15, PSMD1
Column: main.nxml-Table_1-Sample_1

Paper: PMC12491799
